Paper: PMC9404375 (part 1 of 3)
Gene lists read by software from the paper's tables and supplementary files (Rummagene). Names were converted to human gene symbols, whatever the organism studied; row order is not kept.

Column: Table_3.XLS-Table_S2-Unnamed_2
Caption: modules were identified (Figures 2E,F). The eigengenes contained in each module was provided in **Supplementary Table 3**  Click here for additional data file
Genes (17): ARHGEF2, DYM, FOXF1, FOXRED2, GLIPR2, GRK3, KHDC4, NFIA, PRKAA1, PSMG3, PYCR1, RDM1, SERINC1, SLC6A14, TRMT11, TRPV3, UBL7

Column: Table_3.XLS-Table_S2-Unnamed_3
Caption: modules were identified (Figures 2E,F). The eigengenes contained in each module was provided in **Supplementary Table 3**  Click here for additional data file
Genes (18): ALCAM, ARID4B, CD2AP, CRLS1, FOXP4, KMT5A, LRPAP1, NUP37, PCDH7, PKNOX2, PLOD3, RASL12, SURF2, THBS3, TNFSF13, TTC33, TXN2, WASHC3

Column: Table_3.XLS-Table_S2-Unnamed_4
Caption: modules were identified (Figures 2E,F). The eigengenes contained in each module was provided in **Supplementary Table 3**  Click here for additional data file
Genes (17): ABI3, ACO1, DDIT4, EIF2AK3, GRWD1, MRPL23, NAB1, NDUFB8, NFU1, PARP11, PHOSPHO1, RAB6A, SDF2L1, SPINT2, STAU1, USP40, ZNHIT1

Column: Table_3.XLS-Table_S2-Unnamed_5
Caption: modules were identified (Figures 2E,F). The eigengenes contained in each module was provided in **Supplementary Table 3**  Click here for additional data file
Genes (17): ARHGAP31, ATG101, DGCR2, DIPK1C, EFCAB14, GNPDA2, HAVCR2, MAFG, MFAP5, N4BP2, NAALAD2, SIRT7, SMG6, STRADA, TAF9B, TPPP2, USP43

Column: Table_3.XLS-Table_S2-Unnamed_6
Caption: modules were identified (Figures 2E,F). The eigengenes contained in each module was provided in **Supplementary Table 3**  Click here for additional data file
Genes (17): ADNP, ADSL, BDP1, CCDC77, CERS2, DIS3L, ERMARD, FFAR4, FRYL, HYAL1, LRRC28, MANBAL, MYADML2, PLTP, TRMT10A, UGP2, YKT6

Column: Table_3.XLS-Table_S2-Unnamed_7
Caption: modules were identified (Figures 2E,F). The eigengenes contained in each module was provided in **Supplementary Table 3**  Click here for additional data file
Genes (17): ATP5F1D, BDH1, CCSAP, DOCK10, EPHX1, FILIP1, GOLT1B, LMO4, MRPL12, MSLN, NEXMIF, RECK, SENP3, SMAD6, TBCC, ZNF212, ZNF684

Column: Table_3.XLS-Table_S2-Unnamed_8
Caption: modules were identified (Figures 2E,F). The eigengenes contained in each module was provided in **Supplementary Table 3**  Click here for additional data file
Genes (17): AOPEP, ASCC1, ATP11A, ATPAF1, CCDC138, FARP1, FRA10AC1, GTF2B, KCNJ14, PLEKHB2, PPP4R3B, RXRB, SACK1D, TDP2, TFB2M, TLR5, TSPAN15

Column: Table_3.XLS-Table_S2-Unnamed_9
Caption: modules were identified (Figures 2E,F). The eigengenes contained in each module was provided in **Supplementary Table 3**  Click here for additional data file
Genes (17): CBS, CD274, CHODL, CREBZF, DYNC1LI2, EEA1, GPR75, HSD17B12, IARS1, NADK, NIPBL, PARVA, PGS1, PPM1L, PRCC, TOPBP1, TSHZ1

Column: Table_3.XLS-Table_S2-Unnamed_10
Caption: modules were identified (Figures 2E,F). The eigengenes contained in each module was provided in **Supplementary Table 3**  Click here for additional data file
Genes (17): ADAMTS1, CCDC102A, GSTT4, HNRNPL, IMMP1L, LSM14A, MAP2K5, MMS22L, NPTXR, ODAD2, RAB10, RAD54B, RBM4B, RIT1, SEC31B, SLBP, TNC

Column: Table_3.XLS-Table_S2-Unnamed_11
Caption: modules were identified (Figures 2E,F). The eigengenes contained in each module was provided in **Supplementary Table 3**  Click here for additional data file
Genes (17): AFG2A, CCN4, CST3, FLAD1, HYAL2, IFRD2, INTS1, KCTD12, N4BP2L1, NDRG1, NR4A1, PPM1B, RIC8B, SNRNP48, UBAP2, VPS54, ZNF280B

Column: Table_3.XLS-Table_S2-Unnamed_12
Caption: modules were identified (Figures 2E,F). The eigengenes contained in each module was provided in **Supplementary Table 3**  Click here for additional data file
Genes (17): AMOTL2, ANXA4, ARHGEF10L, EIF4A1, FIGNL1, GAR1, GIPC1, HEBP2, HES1, ILK, LRFN3, MRPS28, PLEKHA8, POLB, PUDP, SLK, SYNJ2

Column: Table_3.XLS-Table_S2-Unnamed_13
Caption: modules were identified (Figures 2E,F). The eigengenes contained in each module was provided in **Supplementary Table 3**  Click here for additional data file
Genes (17): AAR2, AQP1, ASZ1, BCAS1, CD68, COX14, GLCE, GLT8D2, LZTS1, MOB3B, MXD1, NHSL1, OCLN, OR51E1, PFKM, RPS12, SELENOO

Column: Table_3.XLS-Table_S2-Unnamed_14
Caption: modules were identified (Figures 2E,F). The eigengenes contained in each module was provided in **Supplementary Table 3**  Click here for additional data file
Genes (17): ACSM1, AKAP7, ALAD, CADM1, CTSL, HS3ST5, MED27, MRPL24, PPP2R5A, RANBP2, RFX7, SIPA1L2, SLC13A3, TMED3, TRA2B, UQCR10, USPL1

Column: Table_3.XLS-Table_S2-Unnamed_15
Caption: modules were identified (Figures 2E,F). The eigengenes contained in each module was provided in **Supplementary Table 3**  Click here for additional data file
Genes (17): CDKN2AIP, CENPC, CPLANE1, DAPK1, KDR, LHFPL3, MEAK7, NSD3, P4HA2, PMM2, POLE3, PPIP5K2, PRRC2C, PTPRF, SLC39A6, SP3, TMEM126A

Column: Table_3.XLS-Table_S2-Unnamed_16
Caption: modules were identified (Figures 2E,F). The eigengenes contained in each module was provided in **Supplementary Table 3**  Click here for additional data file
Genes (17): AIFM2, BCL6, CAST, CLCN5, DCP2, DLD, GDF10, GUF1, HNRNPA1, IDH3G, MSH6, NENF, PDE4D, SLC25A20, SUSD3, TLE1, USH1C

Column: Table_3.XLS-Table_S2-Unnamed_17
Caption: modules were identified (Figures 2E,F). The eigengenes contained in each module was provided in **Supplementary Table 3**  Click here for additional data file
Genes (17): AKIP1, AKR1A1, ANKRD42, ATAD1, CCL28, CMTM4, EHD3, HSF5, IMPDH1, KIF1C, MRPL9, PDP1, SH3RF1, SLC25A19, SLC39A2, SLCO3A1, UPF2

Column: Table_3.XLS-Table_S2-Unnamed_18
Caption: modules were identified (Figures 2E,F). The eigengenes contained in each module was provided in **Supplementary Table 3**  Click here for additional data file
Genes (17): AKT2, AP3S2, ARL5A, ATP2C2, ATP6V1G1, CDK13, CMTM8, CNST, COPE, DHTKD1, ITPKA, MMD, MRPS26, PLXNA2, PRKD3, RPL21, UBAP1

Column: Table_3.XLS-Table_S2-Unnamed_19
Caption: modules were identified (Figures 2E,F). The eigengenes contained in each module was provided in **Supplementary Table 3**  Click here for additional data file
Genes (17): ARL6IP4, CAPN6, ESAM, HESX1, NICN1, NUDT13, PTPRE, RBM14, RFX3, SAFB2, SLC25A22, SNTA1, SNX10, SNX27, TM9SF2, TMEM268, TMEM39A

Column: Table_3.XLS-Table_S2-Unnamed_20
Caption: modules were identified (Figures 2E,F). The eigengenes contained in each module was provided in **Supplementary Table 3**  Click here for additional data file
Genes (17): ALDH16A1, CASP9, FANCA, GDE1, GNB1, GSTM3, KLHDC10, MAPK7, MPZL3, PLAT, SCMH1, SHROOM2, SSPN, TAOK1, TNXB, TRIM27, UIMC1

Column: Table_3.XLS-Table_S2-Unnamed_21
Caption: modules were identified (Figures 2E,F). The eigengenes contained in each module was provided in **Supplementary Table 3**  Click here for additional data file
Genes (17): ADAMTS20, CUTA, DPH6, HAGHL, ISOC1, ITPRID2, MORF4L2, NEK10, NR4A3, PPL, PRXL2B, RBM34, RET, RPL14, SERPINH1, TMEM267, UBASH3B

Column: Table_3.XLS-Table_S2-Unnamed_22
Caption: modules were identified (Figures 2E,F). The eigengenes contained in each module was provided in **Supplementary Table 3**  Click here for additional data file
Genes (17): ANKRD40, ATP5PF, BMPR1A, BRI3BP, CLDN15, HSPB2, MED13L, MRAS, MRPL19, MRPL32, PPARG, PTMA, TXLNG, VPS4A, YWHAZ, ZCWPW1, ZFP1

Column: Table_3.XLS-Table_S2-Unnamed_23
Caption: modules were identified (Figures 2E,F). The eigengenes contained in each module was provided in **Supplementary Table 3**  Click here for additional data file
Genes (17): ABCF2, ASNSD1, CEP295, CYP51A1, CYREN, FHL5, FKBP7, HDHD3, KIF5B, MAP7, MDN1, OBI1, PRPF39, PSD2, TPST1, WDR45, ZNF598

Column: Table_3.XLS-Table_S2-Unnamed_24
Caption: modules were identified (Figures 2E,F). The eigengenes contained in each module was provided in **Supplementary Table 3**  Click here for additional data file
Genes (17): APOA1, CATSPERG, CD59, COQ9, GPKOW, HOXA4, IGSF10, KANSL2, MARS2, NAXE, NRXN2, OGT, PHLDB2, PPP4R2, RPLP2, ZFAND3, ZNRF2

Column: Table_3.XLS-Table_S2-Unnamed_25
Caption: modules were identified (Figures 2E,F). The eigengenes contained in each module was provided in **Supplementary Table 3**  Click here for additional data file
Genes (17): AGFG2, DNAJC9, GNB4, IL18, ME3, MRPS14, MYH14, PLXND1, PPP1R15A, RAB30, RERG, RPL36, STAM2, STEAP4, TCP11L2, TOB1, VKORC1

Column: Table_3.XLS-Table_S2-Unnamed_26
Caption: modules were identified (Figures 2E,F). The eigengenes contained in each module was provided in **Supplementary Table 3**  Click here for additional data file
Genes (16): ARL2, CSF1, DNAJB6, DNAJC16, DNAJC7, MEF2B, MRAP2, MYO1C, OSBPL5, PDGFRL, SF3B2, SFSWAP, SLC16A5, SMNDC1, TRPC4AP, TTC14

Column: Table_3.XLS-Table_S2-Unnamed_27
Caption: modules were identified (Figures 2E,F). The eigengenes contained in each module was provided in **Supplementary Table 3**  Click here for additional data file
Genes (17): ARHGAP10, ATP11B, CACYBP, ENTR1, FAM228A, NCAPD3, NDUFAF7, NFATC1, PCYOX1, PPP2R2B, RBP4, RGS10, SESN2, SLC52A2, TMEM63A, TRPA1, ZCCHC3

Column: Table_3.XLS-Table_S2-Unnamed_28
Caption: modules were identified (Figures 2E,F). The eigengenes contained in each module was provided in **Supplementary Table 3**  Click here for additional data file
Genes (16): ADAMTS7, COX7A2L, EIF3D, GALC, GMEB1, ITK, MME, NPL, PDE6C, PGK1, RALGAPB, RASSF4, RBM10, RRP12, SYNPR, ZDHHC7

Column: Table_3.XLS-Table_S2-Unnamed_29
Caption: modules were identified (Figures 2E,F). The eigengenes contained in each module was provided in **Supplementary Table 3**  Click here for additional data file
Genes (17): AP1B1, CRAMP1, DCUN1D5, DNMT1, ELAPOR1, GFPT2, GRK4, KAT6B, NDUFS2, PIGM, RAB26, RHOG, THPO, VSTM5, WFIKKN2, ZNF567, ZSWIM1

Column: Table_3.XLS-Table_S2-Unnamed_30
Caption: modules were identified (Figures 2E,F). The eigengenes contained in each module was provided in **Supplementary Table 3**  Click here for additional data file
Genes (17): ABHD13, AHSG, CAAP1, CCDC137, CKMT2, ELK3, HOMER3, IFI27, IGFLR1, INTS6, JCAD, LAS1L, LGALS3, LRIG3, RAB11B, SETD2, TCIRG1

Column: Table_3.XLS-Table_S2-Unnamed_31
Caption: modules were identified (Figures 2E,F). The eigengenes contained in each module was provided in **Supplementary Table 3**  Click here for additional data file
Genes (17): ADAMTS5, ANAPC5, ATF5, CLHC1, CTNS, FBN1, HCFC1R1, PMPCA, PPIC, PRAG1, PRPF38A, PYGM, SLC16A2, SORBS1, TRMT6, TSPAN3, ZNF674

Column: Table_3.XLS-Table_S2-Unnamed_32
Caption: modules were identified (Figures 2E,F). The eigengenes contained in each module was provided in **Supplementary Table 3**  Click here for additional data file
Genes (17): AKIRIN2, APOLD1, CCDC88C, CRYZ, EPS8, FAM20C, GHR, GUSB, KALRN, KLHL23, MCAT, NIP7, NOAZFP, PRKCI, RPS28, SESN1, ZC3H7B

Column: Table_3.XLS-Table_S2-Unnamed_33
Caption: modules were identified (Figures 2E,F). The eigengenes contained in each module was provided in **Supplementary Table 3**  Click here for additional data file
Genes (17): CORO6, DDX10, ECM1, ELOVL2, LRCH1, MDP1, MRPL4, MSMO1, NXN, PLPP2, PTPRT, RSL24D1, STC1, TIPIN, TOMM34, WDR18, ZKSCAN7

Column: Table_3.XLS-Table_S2-Unnamed_34
Caption: modules were identified (Figures 2E,F). The eigengenes contained in each module was provided in **Supplementary Table 3**  Click here for additional data file
Genes (16): ADAMTSL1, CLTA, GNAI1, GPATCH11, GRINA, LUM, MTF2, PACC1, PIM1, SRGAP2, STK4, TMEM44, TPD52L1, TSHZ3, VIRMA, ZSWIM4

Column: Table_3.XLS-Table_S2-Unnamed_35
Caption: modules were identified (Figures 2E,F). The eigengenes contained in each module was provided in **Supplementary Table 3**  Click here for additional data file
Genes (17): AP4M1, CDCA2, EIF3A, ELL, ERBIN, FHIP2A, HIP1, IGFBP3, LIN7C, MAPK8IP1, MRPS16, NAA20, NDUFA10, PEX2, SPRY2, UBE3B, ZNF592

Column: Table_3.XLS-Table_S2-Unnamed_36
Caption: modules were identified (Figures 2E,F). The eigengenes contained in each module was provided in **Supplementary Table 3**  Click here for additional data file
Genes (17): BAK1, C2CD5, DENND4C, GAB1, HIVEP2, KLHL3, MEGF10, NCF1, NEURL2, NQO2, PDPN, PRRX2, RBM39, RPIA, SCCPDH, TRIM33, UBE2Q2

Column: Table_3.XLS-Table_S2-Unnamed_37
Caption: modules were identified (Figures 2E,F). The eigengenes contained in each module was provided in **Supplementary Table 3**  Click here for additional data file
Genes (17): ACAP2, ATRN, BAMBI, CRYAB, DET1, DGKA, ERF, GALNT18, KCNMB1, MEIS2, MICALL2, MRPL15, MRPS12, PDIK1L, RARRES2, SHPK, TWSG1

Column: Table_3.XLS-Table_S2-Unnamed_38
Caption: modules were identified (Figures 2E,F). The eigengenes contained in each module was provided in **Supplementary Table 3**  Click here for additional data file
Genes (17): ACTR3, ADRM1, ANKRD10, ARHGAP20, GPR63, LAMTOR1, LONP1, LRRC36, LYPLA1, MAN1C1, RAB33B, RPS6KC1, SAT2, SEC16B, SLC25A43, TARBP2, YES1

Column: Table_3.XLS-Table_S2-Unnamed_39
Caption: modules were identified (Figures 2E,F). The eigengenes contained in each module was provided in **Supplementary Table 3**  Click here for additional data file
Genes (17): ATF7IP, CCS, CNTLN, DVL2, HACE1, HEMK1, HSP90B1, IQGAP2, JAM3, LRRC46, MRPL18, NSA2, OXLD1, POMGNT2, RHOA, TM9SF4, TP53I3

Column: Table_3.XLS-Table_S2-Unnamed_40
Caption: modules were identified (Figures 2E,F). The eigengenes contained in each module was provided in **Supplementary Table 3**  Click here for additional data file
Genes (17): ATP10D, BAHD1, DOK4, EAPP, INO80B, KDELR1, LRRC8C, LTF, MTMR3, NNAT, PLEKHG3, PRELID3B, RHPN2, SF3B6, SPG11, TBC1D16, UTP20

Column: Table_3.XLS-Table_S2-Unnamed_41
Caption: modules were identified (Figures 2E,F). The eigengenes contained in each module was provided in **Supplementary Table 3**  Click here for additional data file
Genes (16): ABHD10, ACKR1, ATP6V1C2, BMP1, BMX, CD4, CD47, CZIB, MEI1, MEOX2, OGFOD2, PER2, PINX1, SHANK2, SRPK3, STAMBPL1

Column: Table_3.XLS-Table_S2-Unnamed_42
Caption: modules were identified (Figures 2E,F). The eigengenes contained in each module was provided in **Supplementary Table 3**  Click here for additional data file
Genes (17): ASNS, CEP89, DNAAF6, G2E3, HSPB8, IPCEF1, KLHL13, LPCAT1, LZTS2, NDUFS4, PABIR2, SMCHD1, SNAPC3, SRL, THBS1, UBTF, ZBTB18

Column: Table_3.XLS-Table_S2-Unnamed_43
Caption: modules were identified (Figures 2E,F). The eigengenes contained in each module was provided in **Supplementary Table 3**  Click here for additional data file
Genes (17): AMFR, BACE2, CCN3, CSTB, DPM2, FXN, KEAP1, LPGAT1, MFGE8, MRPL57, MRS2, PALLD, RUBCN, SMIM19, SYNE3, TRMT44, TTLL12

Column: Table_3.XLS-Table_S2-Unnamed_44
Caption: modules were identified (Figures 2E,F). The eigengenes contained in each module was provided in **Supplementary Table 3**  Click here for additional data file
Genes (17): AP4B1, BTBD9, C1S, CA13, CIB4, CRAT, EMC3, GPATCH4, HAPLN3, INPP5E, MAP3K20, PI16, SETD7, SNRK, TMEM14A, ZBTB43, ZMAT1

Column: Table_3.XLS-Table_S2-Unnamed_45
Caption: modules were identified (Figures 2E,F). The eigengenes contained in each module was provided in **Supplementary Table 3**  Click here for additional data file
Genes (16): ALKBH4, AMD1, ANAPC11, ARFGAP3, CSNK1A1, FAM89B, FZD1, IGSF3, LGALS3BP, LMAN2L, MRPL10, PHOSPHO2, RELN, TOMM20, TOX3, ZNF614

Column: Table_3.XLS-Table_S2-Unnamed_46
Caption: modules were identified (Figures 2E,F). The eigengenes contained in each module was provided in **Supplementary Table 3**  Click here for additional data file
Genes (17): CNOT9, DCLRE1B, FAM20A, HSF4, HSPBP1, KLF5, KLHL33, MYD88, PAPOLA, PSMD1, RDH11, RPL37, SUN2, TMED9, TNFAIP3, VRK3, WBP1

Column: Table_3.XLS-Table_S2-Unnamed_47
Caption: modules were identified (Figures 2E,F). The eigengenes contained in each module was provided in **Supplementary Table 3**  Click here for additional data file
Genes (17): ARHGAP27, ATP2A2, ATP8B2, DDX31, ECHDC1, EMILIN2, HADH, IFNLR1, KDM6A, MRPS27, NSMCE1, PKIB, SQLE, TMEM106C, VPS16, VPS8, ZNRD2

Column: Table_3.XLS-Table_S2-Unnamed_48
Caption: modules were identified (Figures 2E,F). The eigengenes contained in each module was provided in **Supplementary Table 3**  Click here for additional data file
Genes (15): ADGRG2, BLOC1S4, CLK1, CNOT2, DXO, FAM120B, HEMK2, IAH1, LARP6, RHOBTB3, RPS6KA6, S1PR5, SYTL2, TEX261, USP38

Column: Table_3.XLS-Table_S2-Unnamed_49
Caption: modules were identified (Figures 2E,F). The eigengenes contained in each module was provided in **Supplementary Table 3**  Click here for additional data file
Genes (17): APBB3, ATP5MC2, EIF5A, GNE, IL1R1, ITPRIP, MIER1, MYZAP, OSBPL8, P3H3, PHF10, PIKFYVE, POLE, PPP1R8, PPP2CA, UQCRB, ZCCHC24

Column: Table_3.XLS-Table_S2-Unnamed_50
Caption: modules were identified (Figures 2E,F). The eigengenes contained in each module was provided in **Supplementary Table 3**  Click here for additional data file
Genes (17): ABAT, ACAD10, ADAM10, ADAMTSL4, H2AZ1, JAM2, NAALADL1, P2RY1, PDE4DIP, PPM1K, PTP4A1, SERGEF, SIRT3, SSBP4, TOM1L2, ZNF570, ZUP1

Column: Table_3.XLS-Table_S2-Unnamed_51
Caption: modules were identified (Figures 2E,F). The eigengenes contained in each module was provided in **Supplementary Table 3**  Click here for additional data file
Genes (17): COA7, DPY19L1, GPNMB, MAP3K2, MTA3, NDUFA8, NUCB1, OTOP1, OTUD7B, PRKRIP1, RPS3, SAMD4A, SPPL2B, SULT1B1, WDR54, YEATS4, ZMAT2

Column: Table_3.XLS-Table_S2-Unnamed_52
Caption: modules were identified (Figures 2E,F). The eigengenes contained in each module was provided in **Supplementary Table 3**  Click here for additional data file
Genes (17): BNC2, CDC34, DESI2, ELAVL1, FBH1, FUS, KCNN4, LUC7L3, MRPL21, PKM, RNF31, RTKN, TGFB1I1, TIAL1, TMEM165, TMPO, YWHAE

Column: Table_3.XLS-Table_S2-Unnamed_53
Caption: modules were identified (Figures 2E,F). The eigengenes contained in each module was provided in **Supplementary Table 3**  Click here for additional data file
Genes (17): ARPC1A, ATF7, CTNND1, GPHN, KYAT3, MAOB, PIM2, PLEKHJ1, PTAR1, RALGDS, RPS17, SGPP1, TKT, ULK3, YWHAQ, ZBTB41, ZFP64

Column: Table_3.XLS-Table_S2-Unnamed_54
Caption: modules were identified (Figures 2E,F). The eigengenes contained in each module was provided in **Supplementary Table 3**  Click here for additional data file
Genes (17): ADGRA3, ADGRV1, ATF2, CCDC124, CYP7B1, FCHO1, GRAMD1A, KANK3, LRRC55, MTERF3, OTOR, PICALM, PPFIBP1, ROCK2, SKAP1, TGS1, VEZF1

Column: Table_3.XLS-Table_S2-Unnamed_55
Caption: modules were identified (Figures 2E,F). The eigengenes contained in each module was provided in **Supplementary Table 3**  Click here for additional data file
Genes (17): ANKRD29, ATAD3A, CCDC78, CSE1L, FOS, GRB2, MFAP2, PATL2, PIP5K1A, POLR2F, RAD21L1, RANBP3, RFWD3, RTF1, SLC22A5, TNS1, ZBTB37

Column: Table_3.XLS-Table_S2-Unnamed_56
Caption: modules were identified (Figures 2E,F). The eigengenes contained in each module was provided in **Supplementary Table 3**  Click here for additional data file
Genes (16): AGO2, ARHGAP42, CHST14, CIAO3, DENND3, EEF1E1, EXO5, HSD17B7, NDST1, OTULINL, PCED1A, RDX, SNX15, TOX, ZCCHC8, ZSCAN2

Column: Table_3.XLS-Table_S2-Unnamed_57
Caption: modules were identified (Figures 2E,F). The eigengenes contained in each module was provided in **Supplementary Table 3**  Click here for additional data file
Genes (17): B4GALT4, CELF1, CHTF8, FDPS, GLG1, IPO9, IRAK2, LRR1, MAP2K6, NANP, NUP133, PCGF5, PCNX2, RGS3, RSRC2, TRIOBP, USP34

Column: Table_3.XLS-Table_S2-Unnamed_58
Caption: modules were identified (Figures 2E,F). The eigengenes contained in each module was provided in **Supplementary Table 3**  Click here for additional data file
Genes (16): ALPK3, CASC3, DLGAP4, FAM91A1, FBLN2, FLT4, HOPX, KCNJ8, MANEA, PHC2, POLE2, RBM5, RRP8, SNU13, WASL, ZNF395

Column: Table_3.XLS-Table_S2-Unnamed_59
Caption: modules were identified (Figures 2E,F). The eigengenes contained in each module was provided in **Supplementary Table 3**  Click here for additional data file
Genes (17): ADAMTSL3, ARL13B, ASCC2, BCL2A1, BET1L, CTPS1, GJC1, GPR156, GPR17, NUP210L, RASL11A, RMND5B, RNF112, SCNN1A, SHKBP1, SUOX, UBA2

Column: Table_3.XLS-Table_S2-Unnamed_60
Caption: modules were identified (Figures 2E,F). The eigengenes contained in each module was provided in **Supplementary Table 3**  Click here for additional data file
Genes (17): ARPC3, ARVCF, BCORL1, CFAP36, DEPP1, EDC4, EDNRB, EXT1, KAT2B, MAP3K7, NAA60, NHP2, PHF1, PPP4R3A, SBDS, TRIM45, VSTM1

Column: Table_3.XLS-Table_S2-Unnamed_61
Caption: modules were identified (Figures 2E,F). The eigengenes contained in each module was provided in **Supplementary Table 3**  Click here for additional data file
Genes (17): AGL, CDCA7L, CDK5RAP2, DDR2, EFCAB7, FGD4, ICE2, JADE3, MCUR1, MSL2, NSG2, PDF, RFLNB, SKIL, TCN2, TOMM40, TSSK4

Column: Table_3.XLS-Table_S2-Unnamed_62
Caption: modules were identified (Figures 2E,F). The eigengenes contained in each module was provided in **Supplementary Table 3**  Click here for additional data file
Genes (17): ABHD16A, ADAMTS3, CAPG, CDC27, CRTAM, DCTN1, DYNC1I2, EEF2, GSTA2, PDGFRB, PSMC1, RP2, SLC5A6, SLC9A2, TSKU, TTC9C, YAE1

Column: Table_3.XLS-Table_S2-Unnamed_63
Caption: modules were identified (Figures 2E,F). The eigengenes contained in each module was provided in **Supplementary Table 3**  Click here for additional data file
Genes (16): DRG2, EVC2, GYG1, INSIG1, METTL26, NDUFA9, NKIRAS2, PIAS1, PLEKHA7, SEMA4D, SHROOM4, ST8SIA1, TMEM14C, ZNF200, ZNF367, ZNF583

Column: Table_3.XLS-Table_S2-Unnamed_64
Caption: modules were identified (Figures 2E,F). The eigengenes contained in each module was provided in **Supplementary Table 3**  Click here for additional data file
Genes (17): ABCA6, BAZ1B, C1GALT1, CCDC82, CCNI, DUSP10, FSTL3, HINT3, KCTD10, MAP3K14, MINPP1, MSH2, MT1E, SRPX, TMED10, XYLT1, ZNF667

Column: Table_3.XLS-Table_S2-Unnamed_65
Caption: modules were identified (Figures 2E,F). The eigengenes contained in each module was provided in **Supplementary Table 3**  Click here for additional data file
Genes (17): ANKRD12, CD300A, COL11A2, DAAM1, DYRK1A, EVC, IDUA, IPO4, LAMA5, LDHD, MFSD2B, PITPNM2, RNASEH2C, SPACA9, TRRAP, UROS, WEE1

Column: Table_3.XLS-Table_S2-Unnamed_66
Caption: modules were identified (Figures 2E,F). The eigengenes contained in each module was provided in **Supplementary Table 3**  Click here for additional data file
Genes (17): ADAMTS9, CACNB1, CATSPERD, FANCL, FGA, GFRA3, GTPBP2, NKTR, PKIG, PLA2G4B, PRDM1, RAB27B, ROBO4, SKIC2, STK32A, TF, TRAPPC6A

Column: Table_3.XLS-Table_S2-Unnamed_67
Caption: modules were identified (Figures 2E,F). The eigengenes contained in each module was provided in **Supplementary Table 3**  Click here for additional data file
Genes (17): APRT, BLTP3B, BZW1, C2, CHRDL1, GCSH, GGH, NDRG2, RFXAP, RNF185, SASH1, SLC35C1, SLC41A3, STAU2, TGDS, TMEM254, ZNF777

Column: Table_3.XLS-Table_S2-Unnamed_68
Caption: modules were identified (Figures 2E,F). The eigengenes contained in each module was provided in **Supplementary Table 3**  Click here for additional data file
Genes (17): ATP5MF, CBL, CDC42, CGAS, FBXL7, GLUD1, KCNJ3, MIB1, OCIAD2, PSMD2, RAB3B, SELENOS, SLC46A1, TMEM183A, TMEM230, TMEM45A, UGGT1

Column: Table_3.XLS-Table_S2-Unnamed_69
Caption: modules were identified (Figures 2E,F). The eigengenes contained in each module was provided in **Supplementary Table 3**  Click here for additional data file
Genes (17): ATXN3, CCDC69, CTTN, DCPS, DHFR, F2RL2, GNPNAT1, IQSEC1, KDM5B, PEX3, RNF7, SGCG, SULF2, TRIM31, TUBGCP6, WDR36, ZC3H13

Column: Table_3.XLS-Table_S2-Unnamed_70
Caption: modules were identified (Figures 2E,F). The eigengenes contained in each module was provided in **Supplementary Table 3**  Click here for additional data file
Genes (17): BRCC3, BST1, D2HGDH, FBXO31, FURIN, HYKK, LRRCC1, LSM2, MAPRE2, MERTK, NMT2, NTHL1, PPP1R16B, PRMT2, PRRX1, RAD23B, TMEM17

Column: Table_3.XLS-Table_S2-Unnamed_71
Caption: modules were identified (Figures 2E,F). The eigengenes contained in each module was provided in **Supplementary Table 3**  Click here for additional data file
Genes (17): BRPF1, CCNT1, CRYBG2, CYLD, GMPPA, LACTB2, METTL15, MIPOL1, OGDH, RBM41, SECISBP2, SEL1L3, SLC33A2, SULF1, TRIM28, URI1, ZNF787

Column: Table_3.XLS-Table_S2-Unnamed_72
Caption: modules were identified (Figures 2E,F). The eigengenes contained in each module was provided in **Supplementary Table 3**  Click here for additional data file
Genes (17): AACS, CDIPT, ERLIN1, EXTL1, IMPACT, ITPR2, LTBP4, NME6, PLCD3, POLH, RNF215, RPS9, SAFB, SLC25A42, TAF7L, WDR97, ZSWIM3

Column: Table_3.XLS-Table_S2-Unnamed_73
Caption: modules were identified (Figures 2E,F). The eigengenes contained in each module was provided in **Supplementary Table 3**  Click here for additional data file
Genes (17): CC2D1A, CHUK, DCTN5, EPHB4, GADD45G, MAP1LC3A, METRNL, METTL17, OSCP1, PAXBP1, PPIL6, RMP64, RNF34, SCRN2, SLC22A15, STAP1, TIMM8B

Column: Table_3.XLS-Table_S2-Unnamed_74
Caption: modules were identified (Figures 2E,F). The eigengenes contained in each module was provided in **Supplementary Table 3**  Click here for additional data file
Genes (16): APOL3, ATM, CSAD, DCN, FCRL5, GALNT2, HEBP1, MDM4, NSFL1C, PINK1, PTGDR, RGL3, SMTN, UBXN2A, USP28, WDFY2

Column: Table_3.XLS-Table_S2-Unnamed_75
Caption: modules were identified (Figures 2E,F). The eigengenes contained in each module was provided in **Supplementary Table 3**  Click here for additional data file
Genes (16): GOSR1, LMAN2, MATK, MEIS1, MMRN2, OTOG, PALB2, PCYT2, PEX16, PIGG, PSMD4, RRP9, SLC35E4, STAC, THUMPD3, VPS37C

Column: Table_3.XLS-Table_S2-Unnamed_76
Caption: modules were identified (Figures 2E,F). The eigengenes contained in each module was provided in **Supplementary Table 3**  Click here for additional data file
Genes (16): AMMECR1L, ASF1A, BRCA2, CAPN7, DNAJB13, FGFR3, IFI27L2, PARP3, PSMD12, RCC2, ROR2, SLC10A1, TMEM185A, XBP1, YBEY, ZNF382

Column: Table_3.XLS-Table_S2-Unnamed_77
Caption: modules were identified (Figures 2E,F). The eigengenes contained in each module was provided in **Supplementary Table 3**  Click here for additional data file
Genes (17): APOH, ATF6, CPSF4, CSTF1, DENND10, DNAJC10, DOP1A, ENGASE, EPAS1, F13A1, LEF1, PSMA2, RBM38, S1PR1, SEC61B, SLC25A33, TCERG1

Column: Table_3.XLS-Table_S2-Unnamed_78
Caption: modules were identified (Figures 2E,F). The eigengenes contained in each module was provided in **Supplementary Table 3**  Click here for additional data file
Genes (17): ACCS, ANGPTL5, ASAP1, BRD8, DTWD2, MAP3K3, MTBP, MYO5C, NR1H2, NUDCD3, PCK1, PGM3, PIK3CB, PPP1R1B, TCF7, UBE3A, ZNF687

Column: Table_3.XLS-Table_S2-Unnamed_79
Caption: modules were identified (Figures 2E,F). The eigengenes contained in each module was provided in **Supplementary Table 3**  Click here for additional data file
Genes (17): CDIN1, CUEDC2, DHX8, EMC7, EPHB3, MED6, PELO, PRF1, RAB11FIP5, RBBP9, SKA3, SLC25A1, SNX1, TAF15, TIE1, TUBGCP2, WDR37

Column: Table_3.XLS-Table_S2-Unnamed_80
Caption: modules were identified (Figures 2E,F). The eigengenes contained in each module was provided in **Supplementary Table 3**  Click here for additional data file
Genes (17): AMIGO2, ATP5F1A, BRD9, COX17, CYP2B6, DDX55, GSS, HCLS1, MB21D2, NUTF2, POC1B, SALL1, SOCS7, TNFRSF11B, TWNK, WDR83, ZNF345

Column: Table_3.XLS-Table_S2-Unnamed_81
Caption: modules were identified (Figures 2E,F). The eigengenes contained in each module was provided in **Supplementary Table 3**  Click here for additional data file
Genes (16): ACO2, ADCY6, ATP6V0A2, CDADC1, CEP63, CSTF2, DNASE1L1, MGST1, MRPL58, PIP5K1C, PLEKHF1, SF3B1, SLC30A5, SPP2, SUPT7L, TNNI3

Column: Table_3.XLS-Table_S2-Unnamed_82
Caption: modules were identified (Figures 2E,F). The eigengenes contained in each module was provided in **Supplementary Table 3**  Click here for additional data file
Genes (17): ARID1A, BCL2L1, CGNL1, CHSY1, CXXC5, DIP2C, ESYT2, FBXW2, FRG1, FZD7, GPR83, PFDN5, PLA2G15, RPL19, RPP40, SEPTIN2, ZFYVE21

Column: Table_3.XLS-Table_S2-Unnamed_83
Caption: modules were identified (Figures 2E,F). The eigengenes contained in each module was provided in **Supplementary Table 3**  Click here for additional data file
Genes (17): CHST7, COPB1, CYGB, FKBP3, GSTT2, JUN, MARCKS, MIMS1, MYO9A, NGEF, RASGRP2, RNF169, SCAF1, SETDB2, SLC35H1, SMG8, UTP11
